Source: Rummagene, which extracts columns of genes from supplementary tables. Genes are given as human symbols even where the study used another organism, and not in the table's order.

Genes (133): C3orf70, RAB11B, NINJ1, MYH15, GALNTL6, CSMD1, CUX1, FAM167A, ASIC2, AOPEP, DDHD2, KRT78, RICTOR, CAMK1D, GRIK4, DNAAF5, DPF3, HOXA7, MROH6, ADCY2, TMEM132B, DEFB104A, DSCC1, WDR25, TRMT9B, PCNX2, MX2, TTYH3, BMP1, ABLIM2, HSF2BP, LINGO3, FBLL1, NRBP2, POR, PHKB, CHD7, DBNL, NFAM1, ENTPD4, EPN1, LHX4, TAPBP, PPL, POM121C, MYOM2, GNA13, MAPKAPK2, CD46, SLF1, GPIHBP1, HERC3, CUL1, ARSL, PNOC, CCDC166, DPP6, SHH, DCAF1, SPINT2, FYCO1, NR1I2, POFUT3, TLX2, USH2A, SCRN1, SLC39A1, CNIH3, FYTTD1, CPA5, CLN8, SDK1, PAX2, ODAD2, GSDMD, NKX2-6, FER1L6, ZC3H3, UPK3BL1, DEFB104B, PMS2, SH3BP4, POLR2J3, PHC3, STIMATE-MUSTN1, ADAMTS7, CTNND2, ANKRD11, SPIDR, SHANK2, INTS1, CUX2, SCAP, SLC25A48, R3HDM4, HECW2, VOPP1, ACTN3, NLGN3, CHLSN, ZNF875, RAP1GAP2, DLC1, DEFA6, USP20, OR10P1, GCSH, ANK1, GHR, TSNARE1, MCTP1, IDUA, CACNA1C, PEBP4, TMEM178B, MAP9, ZNF706, MRPS22, TUSC3, CHCHD6, IFFO2, IL4I1, POM121, DLGAP2, PIEZO1, DGAT1, FAM86B1, MEGF6, CDH13, SNX29, PLAT, TM6SF1, XKR6
Column: pone.0262299.s003.docx-0-ANNOTATION
Caption: is considered, then there are 48 genic and 39 intergenic regions (Table 2 and **S2 Table**)  The full CFD final score evaluation for off-target sequences.The table shows the cleavage probability for each off-target sequence (with identification tag (ID) following Table 1), off-target annotation, CFD, CFD INDEL and CFD FINAL for all possible off-target sequences returned by the predictors and BWA alignment sequence (ID 273). CFD INDEL with a dash sign means no score was provided for sequences without indel. The CFD FINAL with ** and * are according to CFD > = 0.2 and CFD > = 0.023, respectively.(DOCX)  Click here for additional data file

Genes (144): CUX2, POR, NR1I2, ANK1, FBLL1, TTYH3, PLAT, IFFO2, DEFB104A, DSCC1, WDR25, DEFA6, RAP1GAP2, SPIDR, DLC1, PNOC, DCAF1, NINJ1, CHLSN, ASIC2, UPK3BL1, CTNND2, PIEZO1, MYOM2, R3HDM4, FAM167A, DNAAF5, HERC3, MAP9, BMP1, HOXA7, ACTN3, GNA13, PPL, NKX2-6, TAPBP, FYTTD1, CD46, HECW2, SLC39A1, LIMK1, PEBP4, IDUA, CHCHD6, NFAM1, USH2A, AQP6, POLR2J3, CCDC166, CDH13, WIPI2, NRBP2, MEGF6, CAMK1D, SHH, ABLIM2, OR10P1, ADCY2, DEFB104B, ANKRD11, MROH6, FYCO1, MAPKAPK2, MGST1, GRIK4, SNX29, GALNTL6, TUSC3, SDK1, C3orf70, INTS1, ENTPD4, PMS2, LINGO3, SCAP, DPP6, ZC3H3, MRPS22, RICTOR, CACNA1C, CNIH3, CPA5, MAFA, ODAD2, MX2, PHKB, GSDMD, DGAT1, SFTPD, SLF1, TMEM178B, DBNL, CSMD1, CLN8, CUX1, TM6SF1, DDHD2, MCTP1, SH3BP4, CHD7, TSNARE1, PARP10, TRMT9B, SPINT2, KRT78, GPIHBP1, RAB11B, ZNF875, TMEM132B, MYH15, VOPP1, SHANK2, DLGAP2, KIF13B, FAM86B1, SCRN1, DPF3, ARSL, POFUT3, NLGN3, FAM86B2, CPA6, GHR, IL32, LHX4, POM121C, GCSH, PHC3, IL4I1, STIMATE-MUSTN1, AOPEP, PRICKLE2, PCNX2, ZNF706, POM121, FER1L6, TLX2, PAX2, HSF2BP, EPN1, USP20, XKR6, SVOPL, CUL1
Column: pone.0262299.s002.docx-0-ANNOTATION
Caption: sequences with fewer mismatches or indels, and the complete results can be found in **S1 Table**  Potential off-target regions found by the five predictors.The table shows sequence identification tag (ID), sequence, mismatches (bold) and indels (insertions in italic and deletions represented by traverse signal), number of mismatches or insertions (M/I), genomic localization, and off-target annotation to a gene or intergenic region (Annotation).(DOCX)  Click here for additional data file

Paper: PMC8786118
